Source: Rummagene, which extracts columns of genes from supplementary tables. Genes are given as human symbols even where the study used another organism, and not in the table's order.

Genes (20): ACTA2 ACTN3 CDH11 CDH5 EVX1 FAM110D HCN4 ID1 ISL1 KDR MEF2C MESP1 MYH11 MYH6 MYOG PECAM1 SIX2 SNAI1 TBX5 TNNT2
Column: supp_gad.300400.117_Supplemental_Files.docx-2-Gene_Name
Caption: Supplemental Material

Paper: PMC5580654
